Paper: PMC9111927
Gene lists read by software from the paper's tables and supplementary files (Rummagene). Names were converted to human gene symbols, whatever the organism studied; row order is not kept.

Column: mmc1.xlsx-Sheet2-Gene_Symbol
Caption: Supplementary Table 1. Differentially expressed gene list derived from microarray of P12 ScAtrxKO mouse testes compared to wild-type mouse testes. Fold change cut-off is set at ±1.5 (adjusted p < 0.05)
Genes (128): HDC PLEKHB1 KDELR3 ADAMTS2 MDK HTRA3 PPP1R3C PIWIL1 ANXA5 SALL4 P3H3 SPON2 LGALS1 DLK1 SERPINF1 INSL3 SLC2A3 KRT79 ALDH3B1 TIMP1 TESMIN ID1 PPIC HGSNAT WNT6 PIK3R1 SLC6A8 ADH1A FCGRT FGFR2 IGFBP5 HPGD CDKN1C ANOS1 RHBDL2 MFAP4 INHBA TESC CCNG1 IFITM2 NID2 DAB2 ZXDA CDKN1A PHF7 SERPINE2 LAPTM5 COL1A2 PLPP3 ACSL6 CCDC80 FCER1G AGT CD74 NKX3-1 HSPA2 F13A1 SLC7A8 SPARCL1 MAPK13 EDNRA MEST PDGFRA MFAP2 EPDR1 PLAC8 COL15A1 PSMA8 NCEH1 FABP9 IDH2 TDRD9 CPXM1 KCTD14 ZMAT3 STAT1 CD248 SCT ALAS2 CACNG5 GPX3 PRKAR2B MRC1 FABP3 CX3CR1 C1QC MMP2 PHLDA3 DCN IGF1 C1QB DES CORIN PF4 EGR4 CYP2S1 COL4A5 IGF2 SLC1A3 TMEM176B SULF2 MSRB2 TMIE IGFBP3 CYP1B1 PICALM CTSH SLC40A1 KIF23 TGFB2 MOV10L1 LUM EPPIN DCXR LYZ RARRES2 DPT SMOC1 UPP1 LY6E APOE EMP2 NRP1 IGFBP4 ITGB5 CERCAM CRTAP ISLR2
